Gene lists read by software from the paper's tables and supplementary files (Rummagene). Names were converted to human gene symbols, whatever the organism studied; row order is not kept.

Genes (9): MT-ND3, MT-ND6, MT-ND4, MT-ND1, MT-ND4L, MT-ND2, MT-ND5, MT-ATP8, MT-ATP6
Column: pone.0092587.s002.docx-0-Partition
Caption: result in error, we selected a model of evolution for each partition using FindModel (**Table S2**)  The model of evolution used for each partition for phylogenetic analysis as determined by FindModel. (DOCX)  Click here for additional data file

Genes (7): MT-ND3, MT-ND6, MT-ND4L, MT-ND1, MT-ND2, MT-ND4, MT-ND5
Column: pone.0092587.s003.docx-0-Subunits
Caption: are covered by one or two structural templates. Due to relatively low sequence-identities (18–42%, **Table S3**)  Values representing percent sequence identity and coverage between the African elephant and two structural. (DOCX)  Click here for additional data file

Paper: PMC3973626
